Gene lists read by software from the paper's tables and supplementary files (Rummagene). Names were converted to human gene symbols, whatever the organism studied; row order is not kept.

Genes (8): TRPM1, TRPM2, TRPM3, TRPM4, TRPM5, TRPM6, TRPM7, TRPM8
Column: 40364_2024_Article_699.nxml-Table_1-Channel

Genes (7): TRPM2, TRPM3, TRPM4, TRPM5, TRPM6, TRPM7, TRPM8
Column: 40364_2024_Article_699.nxml-Table_2-Types_of_Cancer

Paper: PMC11616203
